Paper: PMC8419860 (part 1 of 2)
Gene lists read by software from the paper's tables and supplementary files (Rummagene). Names were converted to human gene symbols, whatever the organism studied; row order is not kept.

Column: pr1c00331_si_001.xlsx-Table_S1B_sgERK2-Unnamed_1
Caption: pr1c00331_si_001.xlsx
Genes (816): AAMP AAR2 ABHD11 ABHD14B ACSF3 ACTR1B ADGRG6 ADPGK ADPRS AFAP1L1 AFDN AFG2A AGFG2 AGK AGPAT2 AHNAK AHSA1 AKAP11 AKR1A1 AKR7A2 ALDH1L1 ALDH4A1 ALX1 AMDHD2 ANKRD46 ANO10 ANO5 ANO6 ANTKMT ANXA6 AP2S1 APC APH1A APOBEC3B APPL2 ARFGEF2 ARFIP2 ARHGAP18 ARHGAP21 ARHGAP25 ARHGEF1 ARHGEF10 ARHGEF7 ARID2 ARL3 ARMCX2 ARPC1A ARPC1B ARSA ARSB ARV1 ASCC1 ASL ATG12 ATG16L1 ATP2C1 ATP5F1C ATP5ME ATP7A ATPAF1 ATPAF2 ATRN ATXN3 AVL9 B2M B3GAT3 BAP1 BCAN BET1L BLVRA BRCA1 BRD3 BRIP1 BRK1 BRSK2 BSDC1 BUB1B C1GALT1C1 C1orf198 C1orf50 C2CD2L C2orf69 C8orf33 CAPRIN2 CASD1 CBL CBR1 CCDC117 CCDC12 CCDC25 CCDC9 CCNY CCS CDC23 CDC42BPA CDC42BPB CDC45 CDC7 CDK1 CDK5RAP1 CDK7 CDKAL1 CDKN1B CELF1 CELF2 CEMIP2 CENPU CEP41 CERS2 CFDP1 CGN CGNL1 CHCHD6 CHD2 CHD8 CHMP5 CHST14 CISD1 CKAP2 CKB CKMT1A CLCC1 CLEC11A CLSPN CNN2 CNOT10 CNOT3 CNPY4 CNTNAP1 COG2 COG6 COG7 COL6A1 COMMD2 COMMD9 COPG2 COPS7A COQ8A CORO2B COTL1 COX11 CPM CPNE1 CPNE2 CPNE8 CPVL CRIP2 CRKL CROCC CSK CSNK1D CSNK2A1 CSRP2 CSTF2T CTSL CTU2 CYBRD1 CYC1 CYFIP1 CYFIP2 DAP3 DARS2 DCAF7 DCPS DCUN1D3 DDX49 DDX52 DECR2 DEGS1 DFFA DGLUCY DHX29 DHX32 DHX40 DIABLO DNAAF2 DNAJA4 DNAJB4 DNAJC1 DNAJC2 DNMBP DOCK1 DOHH DPH6 DPM1 DPM3 DPP8 DPYSL2 DSTYK DTD1 DUSP12 DUSP3 DUSP9 DYNC2H1 ECH1 EDC3 EHD2 EIF1 EIF2AK3 EIF2B1 EIF3K EIF4G3 EIF4H ELMO2 ELOA ELP3 EMC4 ENAH ENO2 ENOSF1 EOGT EPB41L1 EPB41L3 EPB41L5 EPHA5 EPHB4 EPHX2 ERGIC3 ERI1 ERP44 ESYT2 ETF1 EXOSC3 EZH2 FAHD2A FAM133B FAM184B FAM241A FAM3A FAM91A1 FARP1 FBLL1 FBXO2 FERMT2 FLAD1 FLNB FLVCR1 FMN1 FN1 FNBP4 FOCAD FOXJ3 FRG1 FSCN1 FTH1 FUCA2 FUS G3BP2 GALNS GALNT14 GAPVD1 GATA4 GBA1 GGA2 GIMAP5 GLB1 GLE1 GLIPR2 GLRX5 GNA11 GNG4 GNL3L GNPAT GOLM1 GON4L GOPC GOSR2 GPAT4 GPATCH1 GPATCH2 GPR143 GPRIN1 GPX1 GRK3 GRPEL1 GSDMD GSDME GSK3A GSPT2 GSS GSTK1 GSTM4 GSTT1 GTF2E2 GTSE1 GUSB GXYLT1 GYG2 HADH HDAC3 HDHD3 HEATR5B HERC1 HIP1 HMG20B HMGB3 HMGN5 HPS3 HS2ST1 HSPA14 HSPBP1 HTT IDE IDH1 IFT56 IFT81 IGF2BP1 ILK IMP4 IMPDH1 INTS13 INTS15 IP6K1 IPO5 ISG15 ITGA3 ITGB1BP1 ITPK1 ITSN2 KALRN KBTBD8 KCTD21 KIAA0319L KIF2C KIF3C KIF4A KMT2D KNOP1 KPNA1 KPNA6 LAMA2 LAMA4 LAMA5 LANCL1 LANCL2 LCLAT1 LCMT1 LIMS1 LIN9 LIPA LMAN2L LMBRD1 LPCAT1 LPCAT3 LRBA LRIF1 LRP12 LRRC4B LRRC8A LRRC8D LSAMP LSG1 LSM6 LTBR LTV1 LZTR1 MACROD1 MAD2L2 MAEA MAK16 MAN2A2 MAPK1 MAT1A MATR3 MBOAT7 MDC1 MDK MDP1 MEAK7 MED10 MEF2D MET METTL13 METTL16 METTL9 MFGE8 MGMT MGST1 MICALL2 MINDY3 MKRN2 MLLT1 MME MON2 MORF4L1 MOV10 MPC2 MPP1 MPRIP MRM1 MRPL21 MRPL28 MRPL41 MRPL9 MRPS11 MSL1 MTA1 MTCH1 MTERF1 MTERF4 MTF2 MTFP1 MTHFD2 MTMR3 MTX3 MUL1 MVD MYD88 NAA16 NACC1 NAGPA NAPEPLD NBEAL2 NCAPG NDUFA12 NDUFB10 NECTIN3 NELFA NF2 NFAT5 NFATC2IP NFKB1 NHLRC2 NIN NIP7 NME3 NOC2L NOTCH2 NPC2 NPL NR2F2 NRBP1 NSA2 NSD1 NSMAF NSMCE2 NT5C2 NT5DC1 NT5E NUCB1 NUDCD1 NUDT16L1 NUP210 NUP58 NUP85 NVL NXN OAS3 OGT OSGEPL1 OXCT1 P2RX7 P3H4 P4HA2 PAK1 PALLD PANX1 PARP4 PASK PAXX PBXIP1 PCDHB16 PCID2 PCM1 PCYT2 PDAP1 PDCD10 PDE8A PDK2 PDK3 PDPR PDZRN3 PEX1 PEX3 PFKFB2 PFN2 PGGT1B PGM2 PGM3 PGRMC1 PHF20 PHF23 PHLDB1 PHRF1 PI4KB PIEZO1 PIGT PIGU PIK3R3 PIMREG PIP4P1 PISD PITPNM1 PKP4 PLCG1 PLEKHF2 PLEKHO1 PLOD1 PLP1 PLS1 PLTP PLXNB3 PMF1 PML PMM2 POFUT4 POGLUT2 POLA1 POLD1 POLG POLG2 POLR1D POLR3B POLR3C POLR3F POP5 POR PPIP5K2 PPM1F PPP1R18 PPP1R2 PPP1R7 PPP1R9A PPP2R2A PPP4R3A PPP5C PPP6R2 PPT1 PRAG1 PRAME PREB PREX2 PRKAA1 PRKACA PRKCI PRKD2 PRNP PRPF4 PRPSAP1 PRPSAP2 PRR11 PRXL2A PRXL2B PSMB6 PSMD8 PSME2 PSME3 PSME3IP1 PSME4 PSMF1 PSRC1 PTGR3 PTK7 PTP4A1 PTPN1 PTPN12 PTPN13 PTPN14 PTPN9 PTRH1 PWP1 PWWP2A PYCARD QNG1 QSER1 QTRT2 RAB17 RAB1B RAB33B RAB3D RAB4A RAB6C RABEP2 RABGAP1 RABGGTA RAD23A RAI14 RB1CC1 RBFOX2 RBL1 RBM15B RBM25 RBM45 RBM4B RBMX RBMX2 RCOR1 REEP4 RERE RETSAT RFX3 RFX5 RHBDF1 RIPK2 RIPOR2 RLBP1 RMDN2 RNF168 RNF25 ROMO1 RPAP3 RPF1 RPF2 RPH3AL RPL14 RPL15 RPL24 RPL27A RPP30 RPS2 RPS24 RPS5 RPTOR RPUSD3 RSRC1 RTN3 RTN4IP1 RUFY3 S100A1 S100A6 SAP30BP SCOC SDHB SEMA7A SERPINE2 SERPINH1 SETD2 SF3B4 SFXN3 SGF29 SGPL1 SH3BGRL SH3BP1 SH3BP4 SHMT2 SHPK SHROOM2 SHROOM3 SIL1 SIPA1 SIRT2 SIRT5 SKA3 SLC16A3 SLC19A1 SLC19A3 SLC25A10 SLC25A17 SLC25A26 SLC27A4 SLC30A7 SLC30A9 SLC39A7 SLC45A2 SLC5A3 SLC5A6 SLC9A1 SMC5 SMCHD1 SMG5 SMG9 SMNDC1 SNAP25 SNCB SNRNP40 SNTB1 SNTB2 SNU13 SNX12 SNX17 SNX9 SORBS3 SORT1 SOX5 SPAST SPG11 SPNS1 SPR SPRED2 SRC SRGAP1 SRI SRSF11 STOM STON1 STRIP1 SUDS3 SUMO3 SWAP70 SYF2 SYNE3 SYNJ2BP SYT7 SYTL2 TAF5L TAF7 TASOR TAX1BP3 TBC1D9B TCF20 TCF25 TEAD1 TEPSIN TERF1 TES TEX10 TIMELESS TIMM8A TIMM8B TK1 TLCD3A TLN2 TMED1 TMED7 TMEM131 TMEM161A TMEM163 TMEM263 TMEM97 TMLHE TOMM34 TONSL TOR1A TOR3A TP53 TRA2B TRABD TRADD TRAK1 TRANK1 TRIM11 TRIM3 TRIO TRIP13 TRIP4 TRIP6 TRIR TRMT11 TRMT1L TRMT2A TRMT5 TSC22D1 TSEN15 TSLIG3A TSN TSR1 TSSC4 TTC17 TTF2 TTYH2 TYRP1 UACA UBE2C UBE2G1 UBE2O UBE3C UBFD1 UBN1 UBQLN1 UBQLN2 UBR1 UBXN7 UCKL1 UPP1 URB2 USF2 USP11 USP25 USP3 USP32 USP33 USP34 USP47 USP8 USP9X UTRN UXT VAC14 VAV2 VCL VEZF1 VGF VLDLR VPS11 VPS13C VPS33A VPS37A VPS50 VRK2 WASHC5 WDR4 WDR46 WDR55 WDR70 WFS1 WRAP53 WRNIP1 YBEY YBX3 YTHDC2 ZC3H6 ZCCHC3 ZFP91 ZFTRAF1 ZKSCAN1 ZMYM4 ZNF106 ZNF114 ZNF3 ZNF318 ZNF592 ZNF598 ZNF609 ZNF787 ZNHIT6 ZYX

Column: pr1c00331_si_001.xlsx-Table_S1B_sgERK2-Unnamed_6
Caption: pr1c00331_si_001.xlsx
Genes (1572): AAMP ABCB7 ABHD11 ABHD14B ABI1 ABI2 ABL1 ABR ACACA ACADSB ACLY ACOT13 ACOT7 ACP1 ACP2 ACP5 ACTC1 ACTR1A ACTR1B ACTR5 ACY1 ADA ADAM10 ADD1 ADGRG6 ADI1 ADISSP ADNP2 ADPGK ADPRS ADSL AFAP1L1 AFDN AGFG1 AGFG2 AGO1 AGPAT2 AGPAT3 AGPAT5 AHCY AHDC1 AHNAK AHSA1 AIDA AIF1L AIFM2 AKAP10 AKAP11 AKAP17A AKR7A2 ALCAM ALDH16A1 ALDH1L1 ALDH4A1 ALDH5A1 ALDH6A1 ALDOA ALDOC ALG1 ALX1 AMDHD2 AMFR AMOTL1 ANAPC1 ANAPC16 ANGPTL2 ANK3 ANKMY2 ANKRD13C ANKRD27 ANO5 ANP32A ANXA4 ANXA6 AP2S1 AP3M2 APAF1 APBB1 APC APOB APOL2 APRT ARFGEF2 ARHGAP1 ARHGAP17 ARHGAP18 ARHGAP21 ARHGAP25 ARHGAP35 ARHGEF10 ARHGEF11 ARHGEF17 ARHGEF18 ARID2 ARID5B ARL6IP1 ARMCX2 ARPC1B ARSA ARSB ARV1 ASCC1 ASCC2 ASL ASPHD1 ASRGL1 ATAD2 ATE1 ATG12 ATG16L1 ATG3 ATG4B ATP2C1 ATP5F1C ATP5MK ATP5PB ATP6AP1 ATP6V0D1 ATP6V0D2 ATP6V1A ATP6V1B2 ATP6V1C1 ATP6V1F ATP7A ATP8B2 ATPAF2 ATXN2 ATXN3 AURKB B2M BABAM2 BACE2 BACH1 BAK1 BANP BCAN BCAS2 BCAS3 BCCIP BCR BDH2 BICD2 BLVRA BLVRB BPNT2 BRAP BRD3 BRD7 BRD8 BRIP1 BTAF1 BTN2A1 BUB1B BUD23 C12orf57 C19orf53 C1GALT1 C1orf35 C1orf50 C1orf52 C2orf69 C5orf15 CAAP1 CALCOCO2 CAMK4 CAMSAP2 CAND1 CANT1 CAP2 CAPZB CARM1 CARMIL1 CASP2 CASP8 CAV1 CAVIN1 CBLL1 CBR1 CCDC117 CCDC12 CCDC136 CCDC25 CCDC43 CCDC50 CCDC59 CCDC91 CCNB2 CCNT2 CCNY CCNYL1 CCT2 CCT3 CCT6A CCT8 CCZ1 CD109 CD47 CD82 CD9 CD99L2 CDC16 CDC23 CDC34 CDC40 CDC42BPB CDC45 CDCA2 CDH1 CDK1 CDK17 CDK2 CDK4 CDK5RAP1 CDK6 CDK7 CDKN1A CEACAM1 CEBPB CELF1 CELF2 CEMIP2 CENPC CENPQ CENPU CEP41 CEP55 CEP97 CERK CERS2 CETN3 CFAP210 CFAP36 CFDP1 CGGBP1 CHAMP1 CHCHD5 CHCHD6 CHD3 CHD9 CHKA CHMP4A CHPF2 CHST14 CHSY1 CIAO1 CISD1 CKAP2 CKAP2L CKB CKS2 CLASRP CLEC11A CLPTM1L CLUH CMAS CMPK1 CMTR1 CNBP CNN2 CNNM4 CNOT3 CNOT7 CNPY4 CNTNAP1 COA3 COA4 COASY COBLL1 COG2 COG4 COG6 COG7 COG8 COL6A1 COLGALT2 COMMD2 COMMD4 COPG2 COPS2 COPS3 COPS8 CORO2B COTL1 COX11 COX20 COXFA4 CPM CPNE2 CPQ CPVL CRIP2 CRIPT CRK CRKL CRLF3 CRYZL1 CSK CSNK1D CSNK1G1 CSNK2A1 CSNK2B CSPG4 CSRP2 CSTF2T CTBP1 CTBP2 CTHRC1 CTNND1 CTSA CTSK CTSZ CUL4A CUL7 CUTA CUX1 CWF19L2 CYB5B CYC1 CYFIP2 CYTH1 DAAM1 DAP3 DAPK3 DCAF6 DCAF7 DCBLD2 DCPH1 DCT DCTN2 DCTN6 DCUN1D1 DCUN1D3 DCXR DDT DDX41 DDX49 DDX50 DECR2 DENND2B DERA DFFA DGAT1 DGLUCY DHX29 DHX35 DIABLO DIAPH1 DIAPH2 DIPK1A DLGAP4 DLGAP5 DMAC2L DMAP1 DNAAF10 DNAAF2 DNAH1 DNAJB4 DNAJC16 DNAJC2 DNAJC7 DNM1L DNMBP DNTTIP1 DOCK1 DOHH DOP1B DPH6 DPM1 DPM3 DPYSL2 DPYSL3 DPYSL4 DRG2 DSTYK DTD1 DTX3L DUS3L DUSP12 DUSP23 DUSP3 DUSP4 DVL2 DYNC1LI1 DYNC2H1 DYNLRB1 DYRK1A ECD ECH1 ECM1 ECPAS EDC3 EDEM2 EDF1 EEF1A1 EEF1A2 EEF2 EEFSEC EFR3A EGLN1 EHBP1L1 EHD2 EIF1 EIF1AD EIF2AK3 EIF2AK4 EIF2B1 EIF2B3 EIF2B5 EIF3F EIF3K EIF3M EIF4G3 EIF6 ELAVL1 ELF1 ELMO2 ELP2 ELP3 ELP6 EMC3 EMC4 EML3 EMSY ENAH ENG ENSA EOGT EPB41L1 EPB41L3 EPB41L5 EPC1 EPHA3 EPHA5 EPM2AIP1 ERBB3 ERCC2 ERCC5 ERGIC2 ERI1 ERMP1 ESYT2 ETF1 ETNK1 ETS1 EVI5 EWSR1 EXOC1 EXOC2 EXOC5 EXOC6B EXOSC3 EXOSC4 EXOSC5 EXTL2 EYA4 FADD FAHD2A FAM133B FAM177A1 FAM184B FAM20B FAM50A FARP2 FAS FASN FASTKD1 FASTKD2 FASTKD4 FBLL1 FBXL12 FBXO11 FDX1 FERMT2 FLAD1 FLNB FN3K FN3KRP FNBP4 FNTA FOCAD FOSL1 FRG1 FRYL FSCN1 FSTL1 FTH1 FUNDC2 FUS FYCO1 GAB2 GABARAPL2 GALK1 GALNS GALNT2 GALNT3 GALNT4 GALNT7 GAPVD1 GART GATA4 GBE1 GEMIN5 GET4 GGA2 GID4 GIGYF2 GIMAP5 GINS3 GIT2 GLA GLB1 GLE1 GLIPR2 GLMP GLOD4 GLRX3 GLRX5 GLUL GMDS GMPR2 GNB1L GNE GNG5 GNG7 GPATCH1 GPATCH2 GPATCH8 GPNMB GPR143 GPRC5A GPRC5B GPT2 GPX1 GPX4 GRAMD1A GREB1 GRIPAP1 GRK3 GRPEL2 GSDMD GSDME GSK3A GSK3B GSPT2 GSTK1 GSTT1 GTF2E1 GTF2E2 GTF2F2 GTF2H1 GTF3C5 GTPBP1 GTSE1 GUF1 GUK1 GUSB GXYLT1 GYG1 GYG2 GYS1 H1-4 H2AZ2 HACD3 HACL1 HADH HAUS6 HBS1L HDHD2 HDHD3 HEBP2 HECTD4 HELLS HERC1 HERC4 HGH1 HIRA HJURP HLA-A HMG20B HMGA2 HMGB1 HMGB3 HMGCL HMGCR HMGCS1 HMGN2 HMOX2 HNMT HPCAL1 HPDL HPGD HPRT1 HS2ST1 HSD17B10 HSD17B11 HSPA12A HSPB1 HSPBP1 HTT IBA57 IDE IDH1 IFIT1 IFIT3 IFRD1 IFT27 IFT56 IFT81 IGBP1 IGF2BP1 IGSF8 IKBIP IKBKG IL16 IMP4 IMPA1 IMPDH1 INCENP INTS11 INTS4 INTS8 INTS9 IPO13 IPO5 IPO9 ISG15 ISG20 ISOC2 ISYNA1 ITFG2 ITGA3 ITGA5 ITGB1BP1 ITGB5 ITM2C ITPA ITPK1 ITPR1 ITSN2 JADE2 JAK2 JPT1 JUNB JUND KALRN KANSL2 KATNA1 KCTD18 KCTD5 KCTD9 KDSR KIAA0319L KIAA0930 KIAA1671 KIF11 KIF13B KIF14 KIF1A KIF1B KIF22 KIF2A KIF3A KIF3C KLHL7 KMT2D KNL1 KPNA1 KPNB1 KRR1 KRT18 LAMA1 LAMA4 LAMB1 LAMTOR2 LAMTOR5 LANCL1 LANCL2 LAT LCLAT1 LCMT1 LEF1 LGALS3BP LIMD1 LIMK2 LIMS1 LIPA LLGL1 LMAN2L LMBRD2 LMO7 LONP1 LPCAT1 LPP LRBA LRIF1 LRP1 LRP12 LRP4 LRRC4B LRRC8A LRRC8C LRRC8D LSAMP LSG1 LSM3 LSM8 LTA4H LTN1 LUM LYAR LYPLA2 LYRM7 LYST LZTS1 MACROD1 MAD2L2 MAEA MAGOH MAK16 MAN1B1 MAN2B1 MAP1S MAP3K2 MAP3K7 MAPK1 MAPK14 MAPK3 MAPRE2 MASTL MAT1A MBP MCFD2 MCL1 MDC1 MDK MDP1 MEAF6 MEAK7 MED10 MED12 MED13 MED23 MEF2D MELTF MEMO1 MEN1 MET METAP1 METAP2 METTL13 METTL17 METTL9 MFGE8 MFSD12 MGAT2 MGAT4B MGAT5 MGMT MGST1 MICAL2 MICALL2 MICOS13 MIDEAS MIF MIGA1 MINDY3 MIS12 MITF MKLN1 MLF2 MLLT1 MME MMP14 MORF4L1 MPC2 MPI MPP1 MREG MRM1 MRPL1 MRPL12 MRPL17 MRPL19 MRPL21 MRPL38 MRPL41 MRPL42 MRPL43 MRPL47 MRPL9 MRPS21 MRPS6 MRTO4 MSH3 MSL1 MSRA MT-CO2 MT-ND5 MTERF4 MTF2 MTFMT MTHFS MTMR3 MUL1 MVD MYCBP MYCBP2 MYL1 MYO18A MYO19 MYO1E MYO9B MYSM1 NAA16 NAA30 NAB2 NADK2 NAGK NAGPA NAMPT NANS NAP1L4 NAPA NCAPG NCAPH NCAPH2 NCK1 NCK2 NCKAP1 NCOA2 NCOA7 NDE1 NDRG1 NDUFA12 NDUFA9 NDUFC1 NDUFS6 NDUFS7 NDUFV2 NDUFV3 NECAP2 NELFA NELFB NEO1 NF1 NFATC2IP NFKB1 NFRKB NFS1 NGRN NHEJ1 NHLRC2 NIF3L1 NIN NIP7 NIPSNAP2 NISCH NIT1 NIT2 NME3 NME4 NME7 NNT NOC4L NOCT NOL7 NOP10 NOSIP NOTCH2 NPAT NPC1 NPL NPLOC4 NPM3 NR2C2 NR2F2 NR3C1 NRBP1 NRDC NRP2 NSA2 NSD1 NSRP1 NSUN5 NT5C NT5C2 NT5E NTPCR NUB1 NUDCD1 NUDT15 NUDT16L1 NUDT19 NUDT8 NUP160 NUP210 NUP54 NXF1 NXN OAS3 OBSCN OGA OGT OIP5 OSBPL3 OSGEP OSGEPL1 OTUB1 OTUD7B OXA1L OXCT1 OXSR1 P2RX7 P3H4 P4HA1 PAK1 PAK1IP1 PALLD PALS1 PANK4 PANX1 PAPOLA PAPSS1 PARP4 PASK PATL1 PBK PBRM1 PCID2 PCIF1 PCYT2 PDAP1 PDCD10 PDCD2L PDCD4 PDCD6 PDE3B PDE4DIP PDXP PDZRN3 PECR PEX1 PFAS PFKFB2 PFKM PFN2 PGGT1B PGK1 PGM3 PGP PHC1 PHC2 PHF20 PHIP PHPT1 PHRF1 PHYH PI4KB PIEZO1 PIGS PIGU PIMREG PIN4 PIP4K2A PIP4K2B PISD PITPNM1 PITRM1 PKP4 PLAT PLAUR PLCG1 PLEKHA5 PLEKHF2 PLEKHO1 PLOD1 PLOD2 PLP1 PLPBP PLTP PLXNB3 PLXND1 PMEL PMF1 PML PMM1 PMM2 PMS1 PNKD PNPO POFUT4 POGK POLA1 POLDIP2 POLE4 POLG2 POLR1D POLR2M POLR3C POLR3D POLR3E POLR3F POU3F2 PPA1 PPA2 PPAT PPCDC PPIE PPIL4 PPIP5K2 PPM1F PPOX PPP1R11 PPP1R18 PPP1R2 PPP1R7 PPP1R9A PPP2CB PPP2R1B PPP2R2A PPP5C PPP6R2 PPT1 PPTC7 PPWD1 PRAG1 PRAME PRDX5 PREX2 PRKAA1 PRKACA PRKACB PRKCD PRKCE PRKCI PRKD2 PRKD3 PRPSAP1 PRPSAP2 PRR11 PRR14 PRR14L PRRC1 PRXL2A PRXL2B PSAT1 PSIP1 PSMA2 PSMB1 PSMB3 PSMD7 PSMD8 PSME2 PSME3 PSMG3 PSMG4 PTGES2 PTGR3 PTK7 PTP4A1 PTPN1 PTPN11 PTPN13 PTPN14 PTPN9 PTPRE PTPRG PTRH1 PUM1 PURB PWP1 PWWP2A PXN PYCARD PYCR2 PYCR3 QPCT QSER1 QTRT1 QTRT2 R3HCC1L RAB11FIP1 RAB17 RAB1B RAB22A RAB2B RAB33B RAB4A RAB6C RABEP2 RAD51 RAF1 RALA RANBP9 RAP1GAP RASSF8 RBFOX2 RBM12 RBM15B RBM19 RBM23 RBM25 RBM45 RBM4B RBMX RBMX2 RCOR1 RDH13 REEP5 REEP6 RELL1 RETREG2 RETSAT RFX3 RFX5 RGS10 RIC8A RIDA RIPK2 RIPOR2 RLBP1 RMC1 RMDN1 RMND1 RNF121 RNF14 RNF149 RNF169 RNF2 RNF25 ROMO1 RPAP3 RPE RPF2 RPL13 RPL13A RPL14 RPL15 RPL24 RPL27A RPL30 RPL34 RPL37A RPL7A RPL8 RPS12 RPS16 RPS20 RPS24 RPS25 RPS28 RPS5 RPS6KA3 RRAS RREB1 RRM1 RRP9 RSF1 RSRC1 RSRC2 RTN3 RTN4R RTRAF RUFY3 RUNX2 RXRA RXRB S100A6 SACK1H SAMD4A SAMD4B SAMM50 SAP18 SAP30BP SAR1A SARM1 SASH1 SBDS SCAMP2 SCARB1 SCARF2 SCD5 SCO1 SCPEP1 SCRN1 SCRN2 SCYL2 SDC1 SDCBP SDF2 SDHB SEC11C SEC16A SEC23IP SECISBP2L SEH1L SEMA4C SEMA6A SEMA7A SERPINE2 SERPINH1 SETD2 SEZ6L2 SF3B4 SF3B6 SFXN3 SGCD SGPL1 SGTB SH3BGRL SH3BP4 SHCBP1 SHMT1 SHMT2 SHPK SHROOM2 SIN3A SINHCAF SIRT2 SIRT5 SKA3 SLC12A4 SLC12A7 SLC16A3 SLC16A6 SLC17A5 SLC19A1 SLC19A2 SLC20A1 SLC25A10 SLC25A11 SLC25A12 SLC25A19 SLC25A24 SLC25A25 SLC25A44 SLC27A4 SLC2A3 SLC30A1 SLC30A7 SLC30A9 SLC33A1 SLC38A10 SLC39A1 SLC39A6 SLC39A7 SLC44A1 SLC45A2 SLC4A7 SLC5A3 SLC5A6 SLC7A11 SLC7A2 SLC7A6OS SLC9A1 SLCO4A1 SLIRP SMARCA5 SMC5 SMCHD1 SMG5 SMG9 SMNDC1 SMPD4 SMURF1 SNAP25 SNAPC1 SNCA SNCB SNF8 SNRNP40 SNRPD1 SNRPD3 SNRPE SNRPG SNTB1 SNU13 SNUPN SNX16 SNX17 SNX2 SNX33 SORBS3 SORD SORL1 SORT1 SOX10 SOX30 SOX5 SP3 SPAG7 SPARC SPAST SPATS2L SPDL1 SPG11 SPNS1 SPR SPTBN2 SQLE SRC SREK1 SRGAP1 SRI SRP9 SRSF11 SRSF3 SRSF5 ST13 ST3GAL4 STAMBP STAU2 STEEP1 STIM2 STING1 STK35 STMN1 STOM STON1 STRN STT3B STX18 SUMF2 SURF4 SURF6 SUZ12 SWAP70 SYAP1 SYF2 SYNJ1 SYNJ2BP SYT7 TAF15 TAF5 TAF8 TAOK1 TAPBP TAPBPL TAPT1 TASOR TBC1D17 TBC1D20 TBC1D2B TBC1D9B TBCC TBCE TBL2 TCAF1 TCF25 TDRD3 TEPSIN TERF1 TERF2IP TES TEX10 TEX264 TFAM TFCP2 THAP12 THEM4 THOP1 THUMPD1 THYN1 TIA1 TIAM2 TIGAR TIMCC TIMM10 TIMM10B TIMM8A TIMM8B TIMM9 TIPIN TJP2 TK1 TLN2 TMA16 TMED7 TMEM109 TMEM163 TMEM165 TMEM192 TMEM201 TMEM214 TMEM263 TMEM51 TMEM59 TMEM9 TNC TNKS TOLLIP TOMM22 TOMM5 TOMM6 TONSL TOPBP1 TOR1A TP53BP2 TPMT TPPP TRA2B TRAF6 TRAFD1 TRAK1 TRAK2 TRAM1 TRANK1 TRAPPC10 TRIM21 TRIM25 TRIM3 TRIM4 TRIO TRIP10 TRIP13 TRIP4 TRIP6 TRMT11 TRMT1L TRMT61B TRPM3 TRPS1 TSC2 TSC22D1 TSC22D2 TSC22D4 TSEN15 TSLIG2 TSLIG3A TSN TSNAX TSPAN10 TSPAN14 TSPAN3 TSPAN9 TSR1 TSSC4 TTC17 TTC19 TTC5 TTF1 TTK TTLL12 TTYH2 TUBB4A TUBB8 TUBGCP2 TUBGCP3 TXLNG TXNDC17 TXNIP TXNL4A TYMS TYRP1 UACA UBA1 UBA3 UBE2C UBE2G1 UBE2H UBE2L6 UBE2N UBE2O UBE2Q1 UBE2T UBE2Z UBE3C UBE4A UBE4B UBFD1 UBN1 UBQLN1 UBQLN2 UBR1 UBR7 UBXN6 UBXN7 UCHL5 UCK2 UCKL1 UGDH UGP2 UHRF2 UNC45A UNK UPF3B URB2 UROD USP10 USP16 USP22 USP24 USP3 USP32 USP34 USP46 USP47 USP48 USP5 USP8 USP9X UTP23 UTRN UXT VAMP7 VAPB VAV2 VCL VEZF1 VGF VMA22 VPS13C VPS13D VPS26A VPS37A VPS41 VPS4B VPS53 VRK2 VTA1 VWA8 WAC WARS1 WASHC4 WASHC5 WDFY1 WDR19 WDR36 WDR37 WDR41 WDR70 WFS1 WIPF2 WIPI2 WNK1 WRAP53 WRNIP1 XPNPEP1 XPOT YAP1 YBEY YIPF3 YKT6 YPEL5 YRDC YTHDF2 ZBTB10 ZBTB11 ZC3H13 ZC3H7B ZCCHC3 ZFC3H1 ZFP91 ZFYVE26 ZKSCAN1 ZMYM4 ZNF106 ZNF114 ZNF148 ZNF217 ZNF3 ZNF318 ZNF326 ZNF598 ZNF609 ZNF703 ZNF787 ZNF800 ZNFX1 ZNHIT6 ZPR1 ZWILCH

Column: pr1c00331_si_001.xlsx-Table_S1B_sgERK2-Unnamed_11
Caption: pr1c00331_si_001.xlsx
Genes (1709): AAGAB AAMP AAR2 AASS ABCB7 ABCD1 ABHD11 ABHD14B ABTB2 ACACA ACAD10 ACAD8 ACAD9 ACADM ACADSB ACAP2 ACLY ACOX1 ACP1 ACP2 ACP5 ACSL4 ACSS2 ACTC1 ACTR10 ADA ADAM10 ADAMTS1 ADD3 ADGRG6 ADI1 ADISSP ADNP2 ADPGK ADPRS ADSL AFAP1L1 AFDN AGFG2 AGO1 AGPAT2 AGPAT5 AHCY AHNAK AHSA1 AIDA AIF1L AIFM2 AIMP2 AK1 AK4 AKAP1 AKAP11 AKR7A2 AKT1 AKT2 AKT3 ALCAM ALDH6A1 ALDOC ALKBH4 AMBRA1 AMDHD2 AMFR AMOTL1 ANAPC1 ANAPC5 ANGPTL2 ANK2 ANK3 ANKMY2 ANKRD17 ANKRD27 ANKRD40 ANKS1A ANLN ANO5 ANTKMT ANXA1 ANXA11 ANXA6 AP2S1 AP3M2 APBB1 APC APH1A APOB APOBEC3B APOBEC3C APOL2 APOOL ARAP1 ARFGEF2 ARFIP1 ARHGAP17 ARHGAP25 ARHGAP31 ARHGEF12 ARHGEF18 ARID1B ARID4A ARID4B ARIH2 ARL2 ARL6IP1 ARL6IP6 ARL8A ARNT ARPC1B ARSA ARV1 ASCC1 ASF1A ASPM ATAD3B ATG12 ATG16L1 ATG4B ATL3 ATP2B1 ATP5F1C ATP5ME ATP5PB ATP6AP1 ATP6V0D1 ATP6V1A ATP6V1B2 ATP6V1C1 ATP6V1G1 ATP7A ATP8B2 ATPAF2 ATRX ATXN10 AURKA B2M BACC1 BACE2 BACH1 BAD BAIAP2 BANP BCAN BCAT2 BCCIP BCKDHA BCL7B BCR BHLHE41 BICD2 BID BIRC5 BLM BLOC1S1 BLVRA BLVRB BNIP3 BNIP3L BPNT1 BPNT2 BPTF BRAT1 BRCA1 BRD7 BRD9 BRIP1 BTAF1 BTN2A1 BUB1 BUD23 BZW2 C12orf57 C19orf25 C19orf53 C1orf21 C1orf52 C2orf69 C8orf33 C9orf78 CABLES1 CACUL1 CALCOCO2 CAMK2D CAMK2G CAMK4 CAMSAP2 CAP2 CAPRIN2 CARM1 CARMIL1 CASKIN2 CASP2 CASP7 CASP8 CAV1 CAVIN1 CBLL1 CBR1 CBR4 CBX8 CCAR1 CCDC12 CCDC50 CCDC59 CCDC6 CCDC90B CCDC93 CCNB1 CCNT2 CCNY CCPG1 CCS CCT2 CCT3 CCT6A CCT7 CCT8 CD320 CD44 CD82 CD99L2 CDC16 CDC34 CDC40 CDC42 CDC42BPA CDC45 CDC7 CDCA2 CDCA5 CDH1 CDIPT CDK1 CDK2 CDK4 CDK5RAP1 CDK6 CDK7 CDKN1A CDYL CEACAM1 CEBPB CELF1 CEMIP CEMIP2 CENPH CEP131 CEP41 CEP55 CERK CERS2 CETN2 CETN3 CFAP210 CFAP298 CFDP1 CGGBP1 CGREF1 CHAF1A CHCHD5 CHCHD6 CHD2 CHD3 CHD7 CHEK2 CHERP CHID1 CHKA CHMP4A CHPF2 CHST14 CIAPIN1 CIBAR1 CIP2A CISD1 CIT CKAP2 CKB CKMT1A CKS2 CLASRP CLEC11A CLIP2 CLP1 CLSPN CLTB CLUH CMTR1 CNBP CNN2 CNNM4 CNOT12 CNOT3 CNP CNPY2 CNPY4 CNTNAP1 COA3 COBLL1 COG4 COG7 COL19A1 COL6A1 COLGALT2 COMMD4 COMMD9 COPG2 COPS2 COPS3 COPS7A COTL1 COX11 COX15 COX20 COX5A COXFA4 CPM CPNE1 CPNE8 CPPED1 CPQ CPVL CRIPT CRKL CRYBG3 CRYZL1 CSK CSNK1D CSNK1G1 CSNK2A1 CSNK2B CSPP1 CSTF2T CTBP2 CTBS CTH CTHRC1 CTNND1 CTSA CTSK CTSZ CUTA CYBC1 CYC1 CYFIP2 CYP4V2 CYP7B1 CYTH1 CZIB DAAM1 DAG1 DAP3 DARS2 DCAF13 DCAF6 DCAF7 DCBLD2 DCPH1 DCPS DCT DCTN2 DCTN6 DCTPP1 DCUN1D3 DCXR DDA1 DDAH2 DDR2 DDX28 DDX31 DDX49 DDX52 DDX59 DENND11 DERA DES DFFA DGLUCY DHCR7 DHODH DHX38 DHX40 DHX57 DHX8 DIABLO DIAPH2 DICER1 DIP2A DLAT DLGAP5 DMAC2L DMAP1 DMXL2 DNAAF10 DNAAF2 DNAH5 DNAJA4 DNAJB14 DNAJB4 DNAJC1 DNAJC16 DNAJC2 DNAJC7 DNAJC9 DNASE2 DNMBP DOCK1 DOCK5 DOCK6 DOHH DOP1B DPH6 DPM1 DPM3 DPP7 DPP8 DPYSL2 DPYSL3 DPYSL4 DRAM2 DSTYK DTD1 DUS3L DUSP12 DUSP3 DUSP4 DUT DYNC2H1 DYNLRB1 ECD ECE1 ECT2 EDC3 EDC4 EDEM2 EDF1 EEFSEC EFR3A EGLN1 EHBP1 EHBP1L1 EHD2 EIF1 EIF2AK2 EIF2AK3 EIF2AK4 EIF2B1 EIF2B3 EIF2B4 EIF3F EIF3H EIF3K EIF3M EIF4E EIF4EBP1 EIF4G3 EIF4H ELAC2 ELAVL1 ELP3 ELP6 EMC1 EMC10 EMC3 EML3 ENAH ENO2 ENPP1 ENSA EOGT EPB41L1 EPB41L3 EPB41L5 EPM2AIP1 ERBB3 ERCC1 ERCC5 ERI1 ERLEC1 ERLIN1 ERO1A ERRFI1 ESCO2 ETF1 ETHE1 ETNK1 ETV5 EWSR1 EXOC5 EXOC8 EZH2 FABP3 FABP4 FADD FADS3 FAHD1 FAHD2A FAM133B FAM174A FAM177A1 FAM219A FAM234A FAM234B FAM241A FAM3C FAM50A FANCD2 FARP2 FASN FASTKD4 FBLL1 FBXL12 FBXO2 FBXW11 FDX1 FERRY3 FGD4 FHOD1 FIBP FIGNL1 FKBP14 FKBP9 FLAD1 FLNB FLYWCH2 FMN1 FN1 FN3KRP FNBP1L FNBP4 FNDC3B FNTA FOCAD FOSL1 FRG1 FRMD6 FRMD8 FRYL FSCN1 FSTL1 FUCA1 FUCA2 FURIN FUS FYCO1 G6PD GAB2 GABRA5 GADD45GIP1 GALK1 GALNT14 GALNT3 GALNT4 GALNT7 GAPDHS GAPVD1 GART GAS2L1 GATA4 GCSH GDF15 GEM GEMIN5 GEMIN7 GFUS GGA3 GID4 GIMAP5 GIPC1 GLA GLB1 GLIPR2 GLOD4 GLRX5 GLUD2 GLUL GMDS GMPR2 GNB1L GNG4 GNG7 GNPDA1 GOLGA7 GOLPH3 GOSR1 GOT1 GOT2 GPALPP1 GPAT4 GPC1 GPC6 GPHN GPNMB GPR143 GPRC5A GPT2 GRIPAP1 GRK3 GRPEL1 GSDME GSK3A GSPT2 GSTK1 GSTT1 GTF2A1 GTF2E2 GTF2F2 GTF3C5 GTSE1 GUK1 GUSB GYG1 GYG2 GZF1 H1-4 H2AZ2 HACD3 HACL1 HADH HAGH HDDC2 HDHD2 HDHD3 HEBP1 HEBP2 HECTD4 HELLS HELZ HERC1 HES1 HEXIM1 HGH1 HINT1 HJURP HMBS HMG20B HMGA1 HMGA2 HMGB1 HMGB3 HMGCL HMGCS1 HMMR HMOX1 HNRNPUL2 HPCAL1 HPDL HPGD HPRT1 HPS3 HPS6 HS2ST1 HSPA12A HSPA14 HSPBP1 HSPH1 IBA57 IDE IDH1 IDI1 IDS IER3 IFIT2 IFIT3 IFT56 IFT81 IGF2BP1 IGSF8 IKBIP IKBKB IKBKG IL16 IMPDH1 IMPDH2 INCENP INO80 INPPL1 INTS1 INTS10 INTS11 INTS4 INTS8 IP6K1 IPO5 IPO9 IRF2BP2 IRF2BPL ISG15 ISG20 ITGA2 ITGA3 ITGA5 ITGA6 ITGB1 ITGB5 ITPK1 ITPR1 ITPR3 ITSN2 JADE2 JAK2 JMJD6 JPT1 JUNB JUND KANSL3 KAT6A KATNA1 KBTBD8 KDM5A KHDRBS3 KIAA0319L KIAA0930 KIAA1143 KIAA1671 KIAA2013 KIF11 KIF1A KIF20A KIF20B KIF22 KIF23 KIF2A KIF2C KIF3A KIF3B KIF3C KIF4A KIFBP KNL1 KNOP1 KNSTRN KNTC1 KPNA1 KPNA2 KPNB1 KRI1 KRR1 L1CAM LAMA1 LAMA2 LAMB1 LAMB2 LAMTOR1 LAMTOR3 LAMTOR5 LANCL1 LANCL2 LARP4 LARP4B LARS2 LAT LCLAT1 LCMT1 LDLR LEF1 LETM1 LGALS3BP LIG1 LIMK2 LIPA LMAN2L LMO7 LONP2 LPCAT1 LRBA LRIF1 LRP1 LRP12 LRP4 LRRC1 LRRC18 LRRC8C LRRC8D LSAMP LSM12 LSM6 LSM8 LTBR LUM LYPLA1 LYRM7 LYST LZIC LZTR1 LZTS1 MAD1L1 MAD2L1BP MAEA MAFF MAK16 MAN1A2 MAN2A2 MAP3K2 MAP3K7 MAPK1 MAPK3 MASTL MAT1A MATR3 MAX MBD2 MCAT MCFD2 MCL1 MCM10 MCRIP1 MCTP2 MDC1 MDK MDP1 ME1 MEAF6 MED10 MED12 MED14 MED23 MED29 MEF2D MELTF MEMO1 MEPCE METTL13 METTL9 MFGE8 MFSD12 MGA MGAT1 MGAT2 MGAT4B MGMT MGST1 MICAL2 MICALL2 MICB MIDEAS MIER1 MIF MINDY3 MIPEP MITF MIX23 MKI67 MKLN1 MKRN2 MLANA MLF2 MLLT1 MME MMP1 MMS19 MORF4L1 MOV10 MPP1 MRM1 MRPL1 MRPL15 MRPL17 MRPL21 MRPL32 MRPL4 MRPL41 MRPL42 MRPL43 MRPL45 MRPL50 MRPL53 MRPL54 MRPL9 MRPS21 MRPS22 MRPS30 MRPS33 MRPS6 MRTO4 MSH2 MSH6 MSI2 MSL1 MT-ATP8 MT-ND4 MTCL3 MTERF3 MTF2 MTFP1 MTFR1 MTM1 MTMR3 MTPN MTRF1L MVD MVP MYCBP MYCBP2 MYDGF MYG1 MYO18A MYO19 MYO1E MYO5A MYO9B NAA16 NAB2 NACC1 NAGK NANS NAPA NASP NCAPD3 NCAPG NCAPH NCK2 NCOA2 NCOA7 NCSTN NDRG1 NDUFA12 NDUFA6 NDUFAF6 NDUFB5 NDUFB9 NDUFS5 NECAP1 NEDD1 NEDD4 NEK9 NELFA NELFB NEO1 NFATC2IP NFIC NFKB1 NFRKB NFS1 NHERF2 NIBAN2 NIF3L1 NIP7 NIPSNAP2 NKRF NLN NME1 NME4 NME7 NMI NMNAT1 NOC3L NOCT NOL3 NOP10 NOPCHAP1 NOSIP NOTCH2 NPAT NPC1 NPC2 NPL NPM3 NPTN NR3C1 NRBP1 NRDE2 NRP2 NSA2 NSD1 NSMCE1 NSMCE2 NSUN5 NT5C2 NT5E NTAN1 NTHL1 NTMT1 NTPCR NUB1 NUDCD1 NUDCD3 NUDT16L1 NUDT19 NUDT8 NUDT9 NUF2 NUMB NUP54 NUP85 NXN OARD1 OASL OBSCN OGA OGT OIP5 OS9 OSBPL3 OSGEPL1 OTUD7B OXCT1 OXR1 P2RX4 P3H4 P4HA1 PAAF1 PACSIN2 PAG1 PAK1IP1 PALLD PAM PANK4 PANX1 PAPSS1 PARP4 PATL1 PBDC1 PBK PC PCBP2 PCGF2 PCGF5 PCID2 PCIF1 PCLAF PCYT2 PDAP1 PDCD2L PDCD4 PDCD5 PDE3B PDE4DIP PDF PDK1 PDLIM7 PDP1 PDPR PDXP PDZRN3 PECR PFDN1 PFKFB2 PFN2 PGGT1B PGM3 PGP PGRMC2 PHACTR4 PHAX PHC1 PHF20 PHF5A PHRF1 PHYH PI4KB PIEZO1 PIGU PIMREG PIN1 PIN4 PIP4K2B PIP4K2C PIR PISD PITPNM1 PJA2 PKD2 PKLR PKP4 PLA2G15 PLAA PLAT PLAUR PLCB4 PLCG1 PLD3 PLEKHA2 PLEKHF2 PLEKHO1 PLEKHO2 PLOD1 PLOD2 PLP1 PLPP2 PLS1 PLXNA4 PLXNB2 PLXNB3 PLXND1 PNPLA4 PNPLA6 PNPO POFUT4 POLD2 POLE POLG2 POLR1D POLR2M POLR3B POLR3C POLR3D POLR3F POP5 POR PPA1 PPA2 PPAT PPHLN1 PPIE PPIL4 PPIP5K2 PPOX PPP1R12C PPP1R18 PPP1R2 PPP1R7 PPP1R9A PPP3R1 PPP5C PPP6R2 PPT1 PRAG1 PRCP PRDX5 PREX1 PREX2 PRIM2 PRKAA1 PRKACB PRKCI PRKD2 PRKD3 PRPF18 PRPF4 PRPSAP1 PRPSAP2 PRR11 PRR14 PRR14L PRRX1 PRUNE1 PRXL2B PSAT1 PSEN1 PSMA2 PSMA4 PSMA6 PSMB1 PSMB3 PSMB6 PSMD7 PSMD8 PSMD9 PSME2 PSMF1 PSPH PTGES2 PTGFRN PTGR1 PTP4A1 PTPN1 PTPN11 PTPN13 PTPN2 PTPN9 PTPRD PTPRE PTPRJ PTPRS PURA PWP1 PWWP2A PYCARD PYCR3 QDPR QPCT QSER1 QSOX2 QTRT1 QTRT2 RAB17 RAB1B RAB20 RAB22A RAB27A RAB29 RAB2B RAB43 RAB4B RAB5A RAB6C RABEP2 RABGAP1 RABGAP1L RABL3 RACGAP1 RAD18 RAD51AP1 RAF1 RAI14 RAMAC RANBP10 RANBP9 RAP1GAP RAPH1 RASA1 RASA4 RBFA RBFOX2 RBM15B RBM22 RBM28 RBM45 RBM4B RBMX RBMX2 RBPMS RCN3 REEP4 REEP5 RETREG2 RETSAT REXO4 RFX1 RFX3 RFX5 RGS10 RHBDF1 RIC8A RICTOR RIDA RILPL1 RIN1 RIOK1 RIOK2 RIPOR1 RIPOR2 RLBP1 RMC1 RMDN2 RMND1 RNASET2 RNF114 RNF121 RNF149 RNF25 ROBO1 ROBO2 ROMO1 RPA1 RPAP1 RPAP3 RPE RPF2 RPH3AL RPL13A RPL14 RPL15 RPL18 RPL24 RPL27A RPL30 RPL34 RPL35A RPL38 RPLP1 RPP40 RPRD1A RPS12 RPS15A RPS16 RPS2 RPS20 RPS23 RPS25 RPS28 RPS5 RPUSD4 RRAS2 RREB1 RRM2 RSF1 RSRC1 RTN3 RTRAF RUSC1 RXRA RXRB S100A1 S100A13 S100A6 SACK1H SAMD4A SAMD9 SAP18 SAP30BP SAR1A SAR1B SARM1 SBDS SBF1 SCAMP2 SCARB1 SCD5 SCPEP1 SCRN1 SDC4 SDCBP SDHB SEC11C SEC16A SEC23IP SEC24B SEC24D SEC61A1 SEC61B SECISBP2L SEH1L SELENOK SEMA7A SERPINE2 SETD3 SF3B4 SF3B6 SFXN3 SGF29 SGPL1 SGTA SGTB SH3BGRL SHMT1 SHMT2 SHOC2 SHPK SHQ1 SHROOM1 SHROOM2 SIPA1 SIRT5 SKA1 SKA3 SKIC3 SLC12A9 SLC16A3 SLC16A6 SLC19A2 SLC19A3 SLC20A1 SLC25A10 SLC25A11 SLC25A12 SLC25A20 SLC25A25 SLC25A44 SLC25A46 SLC25A5 SLC27A4 SLC2A1 SLC2A3 SLC30A6 SLC30A7 SLC30A9 SLC33A1 SLC35F6 SLC38A10 SLC39A6 SLC41A3 SLC44A1 SLC45A2 SLC4A2 SLC4A7 SLC5A3 SLC5A6 SLC7A2 SLC9A1 SLCO4A1 SLIRP SMARCAD1 SMARCAL1 SMARCB1 SMC5 SMCHD1 SMNDC1 SMPD1 SMPD4 SMURF1 SNAP25 SNCA SNCB SNIP1 SNRNP40 SNRPD1 SNRPD3 SNRPE SNRPG SNRPN SNTB1 SNU13 SNUPN SNX12 SNX16 SNX17 SNX18 SNX2 SNX30 SNX33 SNX9 SOD1 SORD SORL1 SOS1 SOX10 SOX5 SPAG1 SPAG5 SPARC SPART SPAST SPATS2L SPC24 SPC25 SPDL1 SPG21 SPG7 SPRED1 SPRY4 SPRYD4 SPTLC2 SPTY2D1 SRCAP SRGAP1 SRI SRP14 SRP9 SRPRA SRSF11 SRSF3 SRSF4 SS18L1 ST13 ST7 STAG1 STAMBP STAT1 STAT3 STAT5B STAU2 STEEP1 STIM2 STOM STRIP1 STRN STUB1 STX18 STX6 SUDS3 SUMF2 SUMO2 SUN2 SUZ12 SVIL SWAP70 SYNE3 SYNJ1 SYNJ2BP TACC1 TACC2 TACC3 TAF15 TAF5 TAOK1 TAP1 TAPBPL TARBP2 TBC1D10B TBC1D16 TBC1D17 TBC1D20 TBC1D22A TBC1D9B TBCE TCF20 TCF25 TCP11L1 TDRD3 TEPSIN TERF2IP TES TEX10 TEX264 TFAM TGFB1I1 TGFBRAP1 THEM4 THEMIS2 THOP1 THUMPD1 THUMPD3 THYN1 TIGAR TIMCC TIMM10 TIMM13 TIMM50 TIMM8B TIMM9 TIMP2 TJP2 TK1 TKT TLN2 TM9SF1 TMA16 TMED1 TMED4 TMED7 TMEM109 TMEM126A TMEM126B TMEM131 TMEM163 TMEM165 TMEM184B TMEM192 TMEM201 TMEM237 TMEM263 TMEM33 TMEM68 TMLHE TMPPE TNC TNIK TNRC6B TOMM34 TOMM6 TOP2A TOP3A TOR1A TOR1AIP2 TP53BP2 TPPP TPRKB TPX2 TRA2B TRAK2 TRAM1 TRANK1 TRIM2 TRIM21 TRIM25 TRIM27 TRIM3 TRIM4 TRIP10 TRIP13 TRIP4 TRIP6 TRMT11 TRNT1 TRPM3 TRPS1 TRRAP TRUB1 TRUB2 TSC2 TSC22D1 TSEN15 TSEN2 TSLIG3A TSN TSPAN10 TSPAN14 TSPAN3 TSPYL1 TSSC4 TTC33 TTC7B TTL TTYH2 TUBB3 TUBB4A TUBGCP2 TUBGCP3 TUBGCP5 TUT4 TXLNG TXN TXN2 TXNDC17 TXNIP TXNL4A TYMS TYRP1 UBA1 UBA3 UBE2C UBE2G1 UBE2H UBE2J2 UBE2L6 UBE2N UBE2O UBE2Q1 UBE2S UBE2T UBE2Z UBE3C UBN1 UBQLN2 UBQLN4 UBR1 UBR7 UBXN6 UCHL3 UCHL5 UCK2 UCKL1 UEVLD UFSP2 UHRF1 UHRF2 UIMC1 UNK UPF3B UPP1 UQCC2 URB2 UROD USO1 USP10 USP11 USP16 USP20 USP22 USP24 USP34 USP8 UTP11 UTP20 UTP23 UTP25 UTP4 UTRN UXT VAMP7 VAPB VAV2 VEZF1 VGF VMA22 VPS13C VPS13D VPS26A VPS37A VPS4B VPS8 VRK2 VTA1 VWA8 WAC WARS1 WASHC5 WDFY1 WDR37 WDR41 WDR47 WDR62 WDR74 WDR76 WDR89 WDR91 WDTC1 WFS1 WIPF1 WIPF2 WRNIP1 XIRP1 XPNPEP1 XPOT XXYLT1 YBEY YIPF3 YKT6 YPEL5 YRDC YTHDF2 ZBTB10 ZBTB11 ZBTB21 ZC2HC1A ZC3H18 ZC3H6 ZC3H7B ZFP91 ZFTRAF1 ZFYVE19 ZFYVE26 ZMYM1 ZNF106 ZNF148 ZNF217 ZNF280C ZNF318 ZNF326 ZNF384 ZNF512 ZNF592 ZNF622 ZNF703 ZNF787 ZNHIT6 ZSCAN21
